Paper: PMC8850798
Gene lists read by software from the paper's tables and supplementary files (Rummagene). Names were converted to human gene symbols, whatever the organism studied; row order is not kept.

Column: mmc3.xlsx-Identified_proteins-Gene_names
Genes (254): ABAT, ACOT9, ACTA1, ACTBL2, ACTN4, ADAR, AFG3L2, AGL, AHCY, ANKRD36B, ANXA2, ARPC4, ART4, ASAP2, ATP5F1A, ATP5F1B, BMS1, BPIFA1, BRIX1, C4B, CAD, CALM2, CAND1, CCAR2, CCDC42, CCT2, CDC73, CDK2, CEP290, CFAP53, CFL1, CLTC, DBN1, DCD, DCLK1, DDX17, DDX18, DDX21, DDX27, DDX3X, DDX56, DHX9, DKC1, DMBT1, DOCK11, DSG1, DSP, EBNA1BP2, EEF1G, EFHD1, EIF4A3, EIF4G2, EIF6, ELAVL1, ELOA, ERH, EXOSC3, EXOSC4, F2, FABP5, FARSA, FBL, FBLL1, FLNA, FUNDC2, FYRD1, GLS, GNAO1, GPATCH8, GPRIN1, GRN, GRWD1, GSTP1, GTPBP4, H1-10, H1-2, H1-3, H2AC12, H2AC4, H3-7, H4C13, HBA2, HBB, HNRNPA1, HNRNPA2B1, HNRNPC, HNRNPD, HNRNPH1, HNRNPK, HNRNPM, HRNR, HSPA1B, HSPA5, HSPD1, IBTK, IGF2BP1, IGF2BP3, ILF2, IMP3, JUP, KHDRBS1, KMT2C, KRT18, KRT6A, KRT77, KRT8, LCN1, LMNB1, LMO7, LRP2, LRRFIP2, LYZ, MACROH2A1, MAGOHB, MATR3, MCM3, MS4A10, MYBBP1A, MYH1, MYH10, MYH14, MYH9, MYL11, MYL6, MYL6B, MYO18A, MYO1C, MYO1D, MYO5C, MYO6, NAA50, NAT10, NCAM2, NCOA1, NEFM, NME2, NOL9, NONO, NOP2, NOP56, NUP155, PABPC1, PABPN1, PCBP1, PCBP2, PDK3, PDPR, PHB2, PIP, PKM, PLEC, PPIA, PPIB, PRDX1, PRDX4, PRP4K, PSMD14, PTBP1, RAB5A, RACK1, RALY, RAN, RBM14, RBM28, RBM39, RBMX, RCL1, RDX, RPL10, RPL10A, RPL11, RPL13, RPL14, RPL17, RPL18, RPL22, RPL23A, RPL24, RPL26, RPL27, RPL27A, RPL3, RPL30, RPL35, RPL35A, RPL6, RPL7, RPL7A, RPL8, RPLP0, RPS11, RPS13, RPS15A, RPS16, RPS18, RPS19, RPS20, RPS23, RPS25, RPS26, RPS3, RPS3A, RPS4X, RPS5, RPS6, RPS7, RPS8, RPS9, RPSA, RRS1, RSL1D1, RUVBL2, S100A8, SELENBP1, SERPINB12, SERPINH1, SETMAR, SFXN1, SLC25A5, SLC25A6, SMARCA5, SMC6, SNRPD1, SNRPN, SPTAN1, SRSF3, SRSF5, SRSF9, SUPT16H, SVIL, TAF7L, TAOK3, TBL3, TMED4, TMEM33, TMOD1, TOP1, TOP2A, TPM1, TPM3, TPM4, TRAP1, TRIM21, TUFM, TXN, UBA1, UBB, UBLCP1, UTP15, UTY, VDAC2, WDR43, XRCC5, ZNF326

Column: mmc2.docx-0-Antibody
Genes (8): DLL4, GAPDH, HES1, KDR, PECAM1, RBPJ, SELENBP1, VEGFA
